Paper: PMC9530854
Gene lists read by software from the paper's tables and supplementary files (Rummagene). Names were converted to human gene symbols, whatever the organism studied; row order is not kept.

Column: CAS-113-3282-s002.xlsx-Horizon_HD701_HD827_210825-Gene
Caption: GNA11 Q209L or AKT1 E17K, and pseudogenes require more careful analytical performance assessment (Table **S1**)  Table S1  Click here for additional data file
Genes (155): ABL1, ABL2, AKT1, AKT2, ALK, APC, AR, ARID1A, ATR, ATRX, AXL, BARD1, BCL6, BLM, BMPR1A, BRAF, BRCA1, BRCA2, BTK, BUB1B, CARD11, CCND1, CCND3, CCNE1, CD79B, CDH1, CDK12, CDK4, CDX2, CEP57, CFH, CREBBP, CSF1R, CTNNB1, DDR2, DIS3L2, DNMT3A, EGFR, EML4, EP300, EPCAM, ERBB2, ERBB3, ERCC1, ERCC2, ERCC4, ERCC5, ERG, ETS1, ETV4, EWSR1, EXT1, FANCA, FANCD2, FANCE, FANCG, FANCI, FANCM, FBXW7, FGF10, FGF2, FGF3, FGF6, FGFR1, FGFR3, FLCN, FLI1, FLT1, FLT3, FZR1, GATA2, GATA3, GEN1, GNA11, GNAS, HNF1A, HRAS, IDH1, IDH2, JAK1, JAK2, JAK3, KDR, KIT, KRAS, LDLR, MAGI1, MAP2K1, MAP2K2, MAX, MDM4, MED12, MET, MLH1, MLLT3, MMAB, MRE11, MSH2, MSH3, MSH6, MTOR, NBN, NF1, NF2, NFE2L2, NOTCH1, NOTCH2, NOTCH3, NRAS, NRG1, NTRK1, NTRK3, PDGFRA, PDGFRB, PIK3CA, PIK3CD, PIK3CG, PIK3R1, PMS2, PPARG, PPP2R2A, PRKAR1A, PROC, PTCH1, PTPN11, RAD51B, RAD54L, RAF1, RB1, RBM45, RECQL4, RET, RHBDF2, ROS1, RPS6KB1, SDHB, SF3B1, SF3B2, SLTM, SLX4, SMARCB1, SMO, SMOX, STK11, TERT, TET2, TFRC, TP53, TP53BP1, TSC1, TSC2, WRN, XPA, XPC, ZNF395

Column: CAS-113-3282-s002.xlsx-Horizon_HD701_HD827_210825-Gene_ID
Caption: GNA11 Q209L or AKT1 E17K, and pseudogenes require more careful analytical performance assessment (Table **S1**)  Table S1  Click here for additional data file
Genes (155): ABL1, AKT1, AKT2, ALK, APC, AR, ARID1A, ATR, ATRX, AXL, BARD1, BCL6, BIVM-ERCC5, BLM, BMPR1A, BRAF, BRCA1, BRCA2, BTK, BUB1B, CARD11, CCND1, CCND3, CCNE1, CDH1, CDK12, CEP57, CFH, CHURC1-FNTB, CREBBP, CSF1R, CTNNB1, DDR2, DHX8, DIS3L2, DNMT3A, EGFR, EML4, EP300, EPCAM, ERBB2, ERBB3, ERCC1, ERCC2, ERCC4, ERG, ETS1, EWSR1, EXT1, FANCA, FANCD2, FANCE, FANCI, FANCM, FBXW7, FGF10, FGF2, FGF3, FGF6, FGFR1, FGFR3, FLI1, FLT1, FLT3, FZR1, GATA2, GATA3, GNA11, GNAS, HNF1A, HRAS, IDH1, IDH2, JAK1, JAK2, JAK3, KDR, KIT, KRAS, LDLR, LRRN2, MAGI1, MAP2K1, MAP2K2, MDM4, MED12, MET, MLH1, MLLT3, MMAB, MPRIP, MRE11, MSH2, MSH3, MSH6, MTOR, NBN, NF1, NF2, NFE2L2, NOTCH1, NOTCH2, NOTCH3, NRAS, NRG1, NTRK1, NTRK3, PDGFRB, PIK3CA, PIK3CD, PIK3CG, PIK3R1, PMS2, POLR1G, PPARG, PPP2R2A, PRKAR1A, PROC, PTCH1, PTPN11, RAD51B, RAD54L, RAF1, RB1, RBM45, RECQL4, RET, RHBDF2, RNF111, ROS1, RPS6KB1, SDHB, SF3B1, SF3B2, SLX4, SMARCB1, SMC6, SMO, SMOX, STK11, TERT, TET2, TFRC, TP53, TP53BP1, TSC1, TSC2, TSPAN31, TUBGCP4, VCP, WRN, XPA, XPC, ZNF276, ZNF395

Column: CAS-113-3282-s002.xlsx-Horizon_HD701_HD827_210825-Gene_1
Caption: GNA11 Q209L or AKT1 E17K, and pseudogenes require more careful analytical performance assessment (Table **S1**)  Table S1  Click here for additional data file
Genes (165): ABL1, AKT1, AKT2, ALK, ANGPTL7, ANKRD49, APC, AR, ARID1A, ATR, ATRX, AXL, BARD1, BCL6, BIVM-ERCC5, BLM, BMPR1A, BRAF, BRCA1, BRCA2, BTK, BUB1B, CARD11, CCND1, CCND3, CCNE1, CD79B, CDH1, CDK12, CEP57, CFH, CHURC1-FNTB, CREBBP, CSF1R, CTNNB1, DDR2, DIS3L2, DNMT3A, EGFR, EML4, EP300, EPCAM, ERBB2, ERBB3, ERCC1, ERCC2, ERCC4, ERG, ETS1, ETV4, EVI2B, EXT1, FAM20A, FANCA, FANCD2, FANCE, FANCG, FANCI, FANCM, FBXW7, FGF10, FGF3, FGF6, FGFR1, FGFR3, FLCN, FLI1, FLT1, FLT3, FOSB, GATA2, GATA3, GEN1, GNA11, GNAS, GPT, HNF1A, HRAS, IDH1, INSRR, JAK1, JAK2, JAK3, KDR, KIT, KRAS, LDLR, LPAR6, LRRC14, LRRN2, MAGI1, MAP2K1, MAP2K2, MDM4, MED12, MET, MLH1, MLLT3, MMAB, MRE11, MSH2, MSH3, MSH6, MTMR2, MTOR, NBN, NF1, NF2, NFE2L2, NLGN3, NOTCH1, NOTCH2, NOTCH3, NRAS, NRG1, NTRK1, NTRK3, NUDT6, PDGFRA, PDGFRB, PIK3CA, PIK3CD, PIK3CG, PIK3R1, PMS2, POLR1G, PPARG, PPP2R2A, PROC, PTCH1, PTPN11, RAD51B, RAD54L, RAF1, RB1, RBM45, RECQL4, RET, RHBDD3, RHBDF2, ROS1, RPS6KB1, SDHB, SF3B1, SF3B2, SLTM, SLX4, SMARCB1, SMO, SMOX, STK11, TEKTIP1, TERT, TET2, TFRC, TMEM43, TP53, TP53BP1, TSC1, TSC2, WRN, XPA, XPC, ZNF395, ZNF710
